Paper: PMC9665160
Source: Rummagene, which extracts columns of genes from supplementary tables. Genes are given as human symbols even where the study used another organism, and not in the table's order.

Column: fdgth-04-961128.nxml--Group_Name
Caption: (NCCN) screening guidelines, which highlight specific genes that could be included for genetic testing (**Table 1**)  Synthesis of genes and associated cancersBRCA1breast, ovarian, prostate, and pancreaticbreast, ovarian, and pancreaticbreast and ovarianTP53CDH1MLH1colon, uterine, ovarian, pancreatic, urothelialcolon and uterinePTENCHEK2BARD1Breast and peripheral nerveAPCBMPR1Acolon and stomachGREM1colonMUTYHSTK11CDKN2A
Genes (15): ATM, BRCA2, BRIP1, EPCAM, MSH2, MSH6, NBN, NF1, PALB2, PMS2, POLD1, POLE, RAD51C, RAD51D, SMAD4

Column: fdgth-04-961128.nxml--Gene
Genes (13): APC, BARD1, BMPR1A, BRCA1, CDH1, CDKN2A, CHEK2, GREM1, MLH1, MUTYH, PTEN, STK11, TP53
